Source: Rummagene, which extracts columns of genes from supplementary tables. Genes are given as human symbols even where the study used another organism, and not in the table's order.

Genes (6): ACKR2 C6 C5 C2 DIO2 MAB21L3
Column: 41598_2025_Article_32980.nxml-Table_3-Group

Paper: PMC12830580
